Source: Rummagene, which extracts columns of genes from supplementary tables. Genes are given as human symbols even where the study used another organism, and not in the table's order.

Genes (16): SETD2, PIK3R1, PTPRJ, ARPC1A, MET, TBL1XR1, KMT2D, POT1, MAP3K14, DDX3X, FAT4, TRAF3, MYC, PTEN, FBXW7, TP53
Column: 41598_2024_69716_MOESM3_ESM.xlsx-Aggressive_histotypes-Median_time_to_progression_TTP_and_lymphoma_specific_survival_LSS_and_survival_analysis_for_135_dogs_with_aggressive_BCL_histotypes; 41598_2024_69716_MOESM3_ESM.xlsx-Aggressive_histotypes-Unnamed_11; 41598_2024_69716_MOESM3_ESM.xlsx-DLBCL-Median_time_to_progression_TTP_and_lymphoma_specific_survival_LSS_and_survival_analysis_for_117_dogs_with_DLBCL; 41598_2024_69716_MOESM3_ESM.xlsx-DLBCL-Unnamed_11

Genes (15): MYC, FAT4, SETD2, DDX3X, MAP3K14, POT1, ARPC1A, TBL1XR1, FBXW7, MET, KMT2D, TRAF3, TP53, KRAS, ERBB2
Column: 41598_2024_69716_MOESM3_ESM.xlsx-Indolent_histotypes-Median_time_to_progression_TTP_and_lymphoma_specific_survival_LSS_and_survival_analysis_for_70_dogs_with_indolent_BCL_histotypes; 41598_2024_69716_MOESM3_ESM.xlsx-Indolent_histotypes-Unnamed_11

Genes (18): KMT2D, STK11, POT1, SETD2, MAP3K14, FBXW7, TBL1XR1, TRAF3, MYC, PLCG1, PTPRJ, BRAF, ERBB2, DDX3X, MET, FAT4, ARPC1A, TP53
Column: 41598_2024_69716_MOESM3_ESM.xlsx-MZL-Median_time_to_progression_TTP_and_lymphoma_specific_survival_LSS_and_survival_analysis_for_38_dogs_with_MZL; 41598_2024_69716_MOESM3_ESM.xlsx-MZL-Unnamed_11

Genes (21): ERBB2, ARPC1A, TP53, SATB1, KIT, DDX3X, MET, NRAS, KMT2D, FBXW7, MAP3K14, ORC1, PTPRJ, PIK3R1, SETD2, TRAF3, TBL1XR1, FAT4, KDR, MYC, PTPN11
Column: 41598_2024_69716_MOESM4_ESM.xlsx-Whole_cohort-Median_time_to_progression_TTP_and_lymphoma_specific_survival_LSS_and_survival_analysis_for_52_dogs_with_TCL; 41598_2024_69716_MOESM4_ESM.xlsx-Whole_cohort-Unnamed_11

Genes (14): KIT, FBXW7, TBL1XR1, PTPRJ, NRAS, ARPC1A, SATB1, ORC1, KDR, FAT4, TP53, KMT2D, PTPN11, MAP3K14
Column: 41598_2024_69716_MOESM4_ESM.xlsx-Aggressive-Median_time_to_progression_TTP_and_lymphoma_specific_survival_LSS_and_survival_analysis_for_40_dogs_with_aggressive_TCL_histotypes; 41598_2024_69716_MOESM4_ESM.xlsx-Aggressive-Unnamed_11

Genes (9): DDX3X, POT1, TP53, TBL1XR1, MAP3K14, MYC, FBXW7, TRAF3, SETD2
Column: 41598_2024_69716_MOESM6_ESM.xlsx-Foglio1-Unnamed_5

Genes (13): PIK3R1, TRAF3, DDX3X, SETD2, PTEN, POT1, ARPC1A, TBL1XR1, FAT4, MYC, TP53, FBXW7, MAP3K14
Column: 41598_2024_69716_MOESM6_ESM.xlsx-Foglio1-Unnamed_11

Genes (38): NRAS, ARPC1A, FAT4, RASA1, TP53, BRAF, PIK3CA, ORC1, FBXW7, TRAF3, MYC, SATB1, ERBB2, PLCG1, SEC61B, KDR, PTPRJ, PREX2, SPEG, POT1, CCNH, TUT4, STK11, PIK3R1, PTPN11, SETD2, DIAPH2, KIT, PTEN, TBL1XR1, CBARP, KMT2D, IDO1, DDX3X, MAP3K14, PALMD, MET, KRAS
Column: 41598_2024_69716_MOESM7_ESM.xlsx-Foglio1-Unnamed_8

Genes (12): KMT2D, MAP3K14, FBXW7, FAT4, ARPC1A, TRAF3, DDX3X, TBL1XR1, TP53, POT1, SETD2, MYC
Column: 41598_2024_69716_MOESM9_ESM.xlsx-Foglio1-Supplementary_Data_8_association_between_recurrently_mutated_genes_and_TMB_in_dogs_with_BCL

Genes (30): RASA1, PIK3R1, MYC, ERBB2, CCNH, TBL1XR1, STK11, DDX3X, SATB1, KIT, MAP3K14, KDR, ORC1, TP53, KMT2D, GNB1, POT1, PTPRJ, MET, ARPC1A, FAT4, FBXW7, PLCG1, TRAF3, PTPN11, PIK3CA, NRAS, KRAS, SETD2, PTEN
Column: 41598_2024_69716_MOESM10_ESM.xlsx-Foglio1-Unnamed_8

Paper: PMC11319785
